Paper: PMC10542298
Gene lists read by software from the paper's tables and supplementary files (Rummagene). Names were converted to human gene symbols, whatever the organism studied; row order is not kept.

Column: 428_2023_3616_MOESM1_ESM.xlsx-Supp_table_5-_Mutation-Gene
Caption: 8 cases, 5 females and 3 males were submitted to the workshop (Supplementary Table **1**)  (XLSX 25 kb)
Genes (10): DDX3X DNMT3A EP300 FAT1 IDH2 PIK3CD PLCG2 RHOA RPS15 TET2
